Paper: PMC7600711
Gene lists read by software from the paper's tables and supplementary files (Rummagene). Names were converted to human gene symbols, whatever the organism studied; row order is not kept.

Column: cancers-12-02896.nxml--Marker
Caption: normal bone marrow [11] but they share phenotypic and functional similarities with MSCs [12] (**Table 1**)  Phenotypes of fibroblasts and mesenchymal stromal cells (MSCs). * phenotypes required to be identified as MSCs according to the proposal by The International Society for Cellular Therapy 2006 [12]. + positive; - negative; SSEA, stage-specific embryonic antigenCD105CD73CD90CD45CD34CD14CD19HLA-DRCD10CD106CD146SSEA4CD9CD271Stro-1
Genes (11): NT5E, NGFR, MME, CD14, CD34, VCAM1, MCAM, CD19, THY1, CD9, PTPRC
